Paper: PMC7839979
Source: Rummagene, which extracts columns of genes from supplementary tables. Genes are given as human symbols even where the study used another organism, and not in the table's order.

Column: mmc1.docx-1-Protein
Caption: Supplemental Tables 1–4 and Supplemental Figures 1–9
Genes (30): ACTBL2 ACTG1 ACTG2 ACTN1 ACTN2 ACTN3 ACTN4 APOA4 APOE DES DSG1 FLNA FLNC LDB3 MB MYBPC3 MYH11 MYH9 MYL2 MYL4 MYL6 POTEE POTEF POTEI TNNC1 TNNI3 TNNT2 TPM2 TPM3 VTN

Column: mmc1.docx-2-Protein
Caption: Supplemental Tables 1–4 and Supplemental Figures 1–9
Genes (38): ACO2 ADH1B ADH1C AOC3 ATP5F1A ATP5F1B FABP3 FABP4 FASN GAPDH GOT2 GPD1 KRT1 KRT10 KRT13 KRT14 KRT15 KRT16 KRT17 KRT19 KRT2 KRT24 KRT25 KRT27 KRT28 KRT3 KRT4 KRT5 KRT6A KRT6B KRT6C KRT7 KRT75 KRT76 KRT77 KRT79 KRT8 KRT9

Column: mmc1.docx-3-Protein
Caption: Supplemental Tables 1–4 and Supplemental Figures 1–9
Genes (40): ACTA1 ACTBL2 ACTC1 ACTG1 ACTN4 APCS APOA4 APOE CILP CLU COL1A1 COL1A2 COL3A1 COL4A2 COL6A1 COL6A2 COL6A3 DCN DES FBN1 GFAP GSN LAMA5 MUC19 MYH1 MYH13 MYH3 MYH4 MYH6 MYH7 MYH7B MYH8 PCOLCE2 POSTN POTEE POTEF POTEI PRELP TIMP3 VTN

Column: mmc1.docx-3-Protein_1
Caption: Supplemental Tables 1–4 and Supplemental Figures 1–9
Genes (43): ALB AMBP APOH C3 C4B C9 CFH CFHR1 CFHR2 CFHR5 GPD1 HBA1 HBB HBD HBG1 HBG2 KRT1 KRT10 KRT13 KRT14 KRT16 KRT2 KRT24 KRT25 KRT27 KRT28 KRT3 KRT4 KRT5 KRT6A KRT6B KRT75 KRT76 KRT78 KRT79 KRT9 MAGEL2 PIK3C3 PTN QSOX1 RPTN SERPINE2 SRPX

Column: mmc1.docx-4-Protein
Caption: Supplemental Tables 1–4 and Supplemental Figures 1–9
Genes (42): ACTA1 ACTBL2 ACTC1 APCS APOA4 APOE CILP CLU COL1A1 COL1A2 COL3A1 COL6A1 COL6A2 COL6A3 DES FBN1 LDB3 MUC19 MYH1 MYH13 MYH3 MYH4 MYH6 MYH7 MYH8 MYL2 MYL3 MYL4 POSTN POTEE POTEF POTEI POTEJ PRELP PRG4 SLC25A4 TIMP3 TNNC1 TNNT2 UBC VIM VTN

Column: mmc1.docx-4-Protein_1
Caption: Supplemental Tables 1–4 and Supplemental Figures 1–9
Genes (40): ALB APOA1 C3 C9 CFHR1 FGA FGB FGG GPD1 HBA1 HBB HBD HBG1 KRT1 KRT10 KRT13 KRT14 KRT15 KRT16 KRT17 KRT19 KRT2 KRT24 KRT25 KRT27 KRT28 KRT3 KRT4 KRT5 KRT6A KRT6B KRT6C KRT75 KRT76 KRT78 KRT79 KRT8 KRT9 PIK3C3 PLG

Column: mmc1.docx-5-Protein
Caption: Supplemental Tables 1–4 and Supplemental Figures 1–9
Genes (5): AMBP DCD RPTN SERPINE2 SHPRH

Column: mmc1.docx-6-Striated_muscle_contraction
Caption: Supplemental Tables 1–4 and Supplemental Figures 1–9
Genes (6): ACTA1 ACTC1 ACTN2 MYH3 MYH6 MYH8

Column: mmc1.docx-6-Striated_muscle_contraction_1
Caption: Supplemental Tables 1–4 and Supplemental Figures 1–9
Genes (6): MYL1 MYL3 MYL4 TNNC1 TTN VIM

Column: mmc1.docx-6-Binding_and_Uptake_of_Ligands_by_Scavenger_Receptors
Caption: Supplemental Tables 1–4 and Supplemental Figures 1–9
Genes (5): ALB APOE COL1A1 COL1A2 COL3A1

Column: mmc1.docx-6-ECM_proteoglycans
Caption: Supplemental Tables 1–4 and Supplemental Figures 1–9
Genes (8): COL1A1 COL1A2 COL3A1 COL6A2 COL6A3 DCN LAMA5 VTN

Column: mmc1.docx-6-Formation_of_the_cornified_envelope
Caption: Supplemental Tables 1–4 and Supplemental Figures 1–9
Genes (9): KRT3 KRT5 KRT6A KRT6C KRT7 KRT75 KRT76 KRT77 KRT78

Column: mmc1.docx-6-Muscle_contraction
Caption: Supplemental Tables 1–4 and Supplemental Figures 1–9
Genes (9): ACTA1 ACTC1 ACTG2 ACTN2 MYH3 MYH6 MYH8 MYL1 MYL3

Column: mmc1.docx-6-Muscle_contraction_1
Caption: Supplemental Tables 1–4 and Supplemental Figures 1–9
Genes (5): MYL4 MYL6 TNNC1 TTN VIM

Column: mmc1.docx-6-ECM_organization
Caption: Supplemental Tables 1–4 and Supplemental Figures 1–9
Genes (8): COL1A1 COL1A2 COL3A1 COL6A2 COL6A3 DCN LAMA5 PCOLCE2
